Paper: PMC10583437 (part 2 of 2)
Gene lists read by software from the paper's tables and supplementary files (Rummagene). Names were converted to human gene symbols, whatever the organism studied; row order is not kept.

Column: 13059_2023_3075_MOESM10_ESM.xlsx-Supp_Tab9_unaffected_and_affected_genes-Unaffected_all
Caption: Additional file 10: Table S9. Genes up-regulated upon Cocktail with and without FFA
Genes (219): TXNIP, RCE1, GCNT4, CMTM3, IRS2, RAB18, ZNF841, MAFF, ALOXE3, BBC3, FOSL1, SLC30A6, ADM, GAREM1, SLC19A1, SLCO5A1, RHEBL1, VLDLR, MT1H, NOD2, TMEM185B, H4C2, PDE7B, CHRAC1, CCL5, BLK, CYP1B1, THBD, GAB2, KCNJ15, BCL6, CX3CL1, RPS6KL1, ARID3B, PIM1, F2RL2, MT2A, SERTAD2, IFI44L, TNFAIP3, SLC7A1, DNAJB5, MT1G, MAPK8IP3, PWWP2B, CTAG2, NEURL3, GPAT3, TMEM163, ZNF662, EPOR, SLIT2, PLEKHO1, MARCHF3, FHDC1, ATF3, QSOX2, C2CD4A, TBC1D10B, CPT1B, IGFBP1, RRAGC, BOD1, CLCN6, BRD8, SCX, MDFI, FGD5, PDK4, NFATC4, FNIP2, KLF10, RUBCNL, CREB5, TMEM39A, IGFBP3, PPP2R2D, TUFT1, CDA, RGS9, MSMO1, SLC30A2, NSMAF, RGMB, EPHA2, KLF11, GLS, RRAD, NUP210, MT1X, KCNK1, LPCAT1, TRAF6, CAPN12, SERPINE1, LDLR, NRBP1, RSAD2, UBALD1, CHST10, MROH8, FOXK1, IRF4, HSPA6, STK17A, NPTX2, TMEM131, EPPK1, SLC6A9, TNFSF9, GEM, TANC2, POU2AF3, BMAL2, AGAP4, CYP2B6, FAM53C, GDF15, IER5, IFI16, DCDC2C, KRTAP4-4, SFT2D1, CD44, PLXNA2, TMEM217, PRAG1, STK40, FAM167A, SLC12A7, AMZ1, FOSL2, PLIN2, GNA13, FADS1, SQLE, CASP7, RHOF, RHBDF2, C4orf54, CYP1A1, S100A14, TMEM233, KEAP1, NKD2, BCL2L11, RTN4R, FBXO46, ECM1, METRNL, KLF4, SNAI2, PLEKHM1, NTF3, HBEGF, ZNF333, PMAIP1, FZR1, KLF5, FMNL2, GTPBP1, GZMM, ZSWIM4, DMPK, PDGFB, SFN, CNTFR, HIVEP2, LRRC75A, ASNS, NDRG4, IL6R, SH2D5, WDR27, DUSP4, B3GNT4, TRMT61A, PLEC, GARRE1, UGT1A1, H2BC18, BTG2, RICTOR, DHX34, ICOSLG, ASB1, P2RX7, FAM222A, RASEF, POR, TNFRSF1B, ARL14, ELF4, FLVCR1, SLC6A6, SLC25A25, GRB7, GDNF, TPM4, TRAF1, SPRY4, PHLDA1, DUSP8, MEF2D, GAL, CYP3A5, MAFK, SLC7A11, JAK2, CYP1A2, ARL4C, SERPINB9, AKAP12, DUSP5, PDE8B, IRAK2, NUMBL, MAP2K3, MT1B

Column: 13059_2023_3075_MOESM10_ESM.xlsx-Supp_Tab9_unaffected_and_affected_genes-FFA_specific_all
Caption: Additional file 10: Table S9. Genes up-regulated upon Cocktail with and without FFA
Genes (827): EXOC2, TMEM184A, MT1H, CD44, ZRSR2, ATP6V0D2, ZMIZ1, ZBTB34, UBASH3B, PNMA1, SLC3A2, SLC1A4, CD109, LAMA4, MROH8, PNKP, ARID3A, NR2C2, SNX33, NKX2-8, PTGER4, IGFBP1, TPSG1, SLCO5A1, KDM7A, GPR37L1, PLXND1, SLC7A11, EIF1B, KIF5B, ZNF267, H2BC18, NR2C2AP, EPPK1, CCDC149, ZSWIM4, TLR2, CSF2, FAM167A, UGT1A1, MAP1S, C9orf72, NLGN4Y, DHX34, DMPK, SMTN, NSMAF, LSM11, RIT1, GARRE1, DUSP1, CGRRF1, FOXP4, ZNF316, GNA13, CDA, GRB7, TMEM39A, C2CD4A, H3C1, RHCG, STK17B, ETV3, SLC7A1, SPOCD1, MDFI, ZNF333, SUSD1, TRAF5, TXNRD1, CHRD, WEE1, NCR3LG1, DAGLA, SVIL, GLT8D2, JMJD1C, BEX2, CYLD, PDGFB, DOT1L, HSPA1B, TMEM268, CENPL, HCFC1, PILRB, NRBP1, FUT4, PIK3CD, HMGA1, SLC2A6, STK17A, TOX3, ZNF662, SPSB3, CXCL2, CREBRF, HSPBAP1, IRF4, LVRN, RTN4R, TMEM233, MMD, UBALD1, ARL14, GRPEL2, QPCT, RASEF, ELF4, MSX1, CPT1B, LDLRAD3, HBEGF, RFX1, RPIA, CLDN23, JUND, NFKBIL1, CXCL3, H2AC4, P2RX7, RIC3, ZNF841, PRH1, SRPX, GMEB1, NPIPB4, SQLE, BBS12, FADS3, PWWP2B, MSMO1, RTP3, EID3, EPCAM, FAM53C, ADM, ZNF461, GEM, MT2A, NKTR, SERPINE2, SMPX, SCX, NKD2, NUMBL, TBC1D10B, BCO1, H4C2, PPAT, SNAI2, HEATR6, CSRNP1, H2AC21, LYAR, TRIB3, RHEBL1, GPAT3, ZNF473, ASNS, NFIL3, PRPF39, SIPA1L3, KDM2B, MSANTD3, RBM24, CYP3A5, CPAP, RRAD, CDHR2, TPM4, FOXQ1, BCAR1, BBC3, PABPC1L, C9orf153, TXNIP, CMTM3, RICTOR, MIER2, TMEM217, THBD, MAP2K7, TREM1, RRAGC, KLF16, RGL3, ANKRD33, PPM1D, GCNT3, LRIG2, TULP3, BMAL2, CLCN6, JUN, KANSL1, GAS2L3, MAFG, GZMM, PIM1, CASP7, EPS8L3, RHOF, MARCHF3, DOHH, SLC30A1, OLAH, MT1X, TIFA, FOSL2, MAFF, PRNP, OXT, JOSD1, B3GNT4, PLK3, PTX3, DDX3Y, TMEM163, UPF3B, SPRY4, BICRA, TMEM131, PDP1, ADCY7, SLC19A2, TBX19, PLXNA3, DUSP4, BCL2L11, SLK, SLC75A1, SLC25A36, ZNF136, TIPARP, TMEM209, TRABD2A, NACAD, SPRR2D, TRAF1, ASB1, PREX2, APOA4, OGT, TRIM16, PHLDA3, ARRDC2, CFAP20, MYO1G, SLC52A2, PRR18, FOXK1, KLHL24, CCNE2, SOCS1, FEZ1, TMEM44, TRMT61A, ZNF296, CNOT12, FBXO32, SPDYA, LPCAT1, NPTXR, CENPQ, LOXL3, RAB18, C6orf141, PHKA1, TNFRSF9, PM20D2, MAPK8IP3, INTS15, NFATC4, MICB, SOWAHC, TMEFF1, FNBP4, CLDN4, METRNL, SLC30A2, ATF3, SH2D5, OSGIN1, MT1G, CIDEC, EMP1, C2CD4B, KLHL21, APOBEC2, TSPAN13, LDAF1, INF2, ABHD3, CX3CL1, CTAG2, CEBPD, MYADM, SPINT1, ETS1, RB1CC1, PGGHG, CD274, KCP, GOLGA8A, REEP4, SFT2D1, FAM110A, GBP5, BMP4, N4BP3, DNHD1, LIPT1, CIART, A4GALT, RNF149, IGFBPL1, GAREM1, H4C15, FIGNL2, SMURF1, ZC3H12A, STC2, RAB43, KCTD15, MOSPD2, ZEB1, CYP1A1, KLHL28, CSF1, NEURL3, RGMB, CHKA, DUSP6, ACVR2B, TSPYL2, POR, OTUD1, KIF16B, PHLDA2, MED1, SGSH, SERTAD3, ERN1, CEP250, MAP2K3, SLC10A3, ITPRIP, CXCL8, KLF5, TRAPPC14, PEX5L, CTSD, POMT2, MYO1E, CYP1B1, CALCA, CCDC187, PRAG1, CD55, TIAM1, ZNF432, ICOSLG, C11orf96, BACH2, NPTX2, TLNRD1, KITLG, CEP295, PDK4, ARL4C, TMEM185B, THSD1, SLC20A1, PHC3, RSRP1, APOA1, FNIP2, FCER1G, BACH1, KLF4, ZNF417, TNFRSF21, SNRNP40, KCNK1, FLI1, MICALL1, PIM3, RAET1E, IGFBP3, KCNJ15, C1QTNF7, MAFK, HSPA6, YOD1, ABTB2, DAPK3, MTHFD2, DRAM1, NFKBIE, ETS2, ZBTB21, GAL, C4orf54, BCL10, SACK1G, E2F7, GPR35, SLC19A1, PLEKHO1, PRPH, ARID3B, MT1E, SLC7A5, RILP, CDCA4, BTG2, IER3, ADA2, POPDC2, ZFP57, POLR3D, TCIRG1, CRKL, NECTIN4, ZNF107, MIER1, PKDCC, ZNF526, MCF2L2, TMC7, B3GNT5, PDE8B, IRAK2, RBM22, DNAJB1, NFKBIA, GLA, SLC30A6, CDK5R1, MEF2D, GCNT4, PWWP2A, IFITM10, POU2AF3, TGFB1I1, AGAP4, TNFRSF1B, RUBCN, TNFAIP3, FOXP2, ZNF213, GNAZ, LIF, DUSP5, ADAMTS9, LSAMP, TPRA1, TMEM201, PLXNA2, PPP2R2D, MRNIP, PLEKHM2, ZNF628, LSMEM2, STK40, AQP3, CYP1A2, LRP8, SRGAP2C, NPIPA2, CNTFR, B3GNT3, SLC9A2, CCL20, ZNF449, DCDC2C, TIGD5, PDE7B, LRP12, ERCC6L2, HECA, ATP2B4, PTCHD1, NPC1, EEIG1, IFI16, CHST10, LIMCH1, AMZ1, SERTAD2, GJC1, PCSK9, ZBTB2, ANKRD22, RIN1, APOA2, WDR73, RCE1, ALG10B, ZC3H12C, FLNC, LMOD3, SERPINE1, DISP1, WNT11, F2RL2, KEAP1, MYO10, SPRED1, TRAF6, CTU1, ARFGEF3, CHRNA5, FXYD5, A1BG, ATP13A1, CCDC93, IER5, EFNA1, TIMP1, ARHGEF3, FAM222A, PLEKHM1, ECM1, MARCKS, AGO3, BLK, FILIP1L, UPP1, EPOR, JUNB, CCNL1, TUFT1, QSOX1, RGS9, GTPBP1, SLC25A25, PLA2G4B, CACHD1, ABL2, HSPA13, CREB3L3, RSPH1, ISG20, ZNF597, PLEC, MOB2, HERC3, FKBP6, ITPR3, SLIT2, RAP2B, CHRAC1, GOLGA6L9, IL15RA, OTUD3, CEBPG, CXCL1, HK2, SH3TC1, IL6R, PI4K2A, QSER1, PTCH1, ALG10, HEY1, BCL6, DNAJB5, BRD8, CYP19A1, GOLGA6L10, RPS6KL1, NFKBIZ, SRXN1, MACIR, PMEPA1, PXYLP1, KCNMB3, CLCF1, BTG3, OASL, BTN2A1, TNFSF9, NR1D1, PRELID3A, WDR43, IFI44L, CHST14, CCDC134, SLC6A9, FLVCR1, CCDC9, NDRG1, UBN2, NR1D2, ABI1, SYNJ2, RAP1GAP2, FHDC1, NR4A1, PRXL2C, PFKFB2, TMEM92, NAV3, RUNX1, MDM4, SACS, TNFRSF10B, S100A6, SLC1A5, OSER1, NOTCH1, RIMS2, ETV4, RAB3IL1, CHD2, DEUP1, RNF168, ADCY2, FICD, TTC7B, EPHA2, GPSM1, IFNLR1, MARCKSL1, OSGIN2, ELF3, KLF11, SFN, NR0B2, GDF15, BRCA2, PGM2L1, SLC6A6, CNNM4, CATSPERG, FOXP3, FBXO30, BOD1, TFPI2, ARAP3, LRFN4, SETD5, TNFRSF11B, OBSCN, PPP1R15A, GLS, ZCCHC3, CYTH3, ANGPTL4, CHST1, GPRC5A, FGF21, PFDN2, PCDH1, COTL1, SLC25A47, NOXA1, IL36R, TMEM87A, LCN2, CCDC183, ARAP2, FZR1, CAMK1G, LDLR, FGF13, FOSL1, GPATCH11, GDNF, MIDEAS, ENO2, CYP2B6, CARMIL2, ADRB2, SUSD6, ITGA2, SMCR8, CA12, NUAK2, DDX21, ZNF71, TLE3, LZTS3, PLIN2, INKA2, GAB3, FGF2, SLC22A15, CEP135, TGFB1, TNIP1, TRIM22, PTTG1, ZNF639, DBN1, THG1L, ETV5, NUP210, DOK1, FHL2, IL12A, PALLD, RSAD2, NPIPA1, ASPHD1, GALNT7, DIPK1C, NKX2-2, MUS81, EDA2R, FEM1C, ZNF845, TANC2, JAK2, HIC2, SERPINB9, QSOX2, FGD5, DUSP8, FSTL3, TAF1A, C11orf86, SPIRE1, CCK, WDR27, NDRG4, GAB2, GOLGA7B, PKIB, NEK3, TP53BP2, KLF10, RIPK2, FSIP1, NXT2, KLHL17, HIVEP2, ZDHHC20, NTF3, KLHL29, VNN1, CLIP1, FMNL2, MAP1B, RHBDF2, GADD45A, MT1B, VPS37B, SLC12A7, AREG, ZDHHC18, FUT1, ZNF143, RALGDS, CAMSAP1, IRS2, STXBP1, FBXL7, SIRT1, OCLN, JAG1, FAF2, MUC12, TAF4B, FLCN, ALOXE3, LRRC75A, CCL5, BEX4, SLC26A11, CREB5, SCNN1D, EEF1A2, MEX3C, LIMA1, CD276, SETD1A, BHLHE40, CCDC6, ZNF354B, AKNA, LCN12, TENT5A, KRTAP4-4, SLC41A1, FBXO46, CDKN2AIP, RGPD5, B3GALNT2, FIBIN, TRIM31, TAF1D, RBM5, S100A14, COXFA4L3, CEBPB, VLDLR, DDIT4, GCSAM, ADAM17, KLHL11, PHLDA1, RUBCNL, AKAP12, BORCS6, TAC1, WSB1, KDM6B, PLD6, RBBP5, VPS37C, IQGAP1, SLC2A1, BIRC3, FADS1, NOD2, ZNF616, TRIM35, VIM, FEM1B, CCL2, CAPN12, THEM6, PCDH11X, PMAIP1

Column: 13059_2023_3075_MOESM5_ESM.xlsx-Supp_Tab4_unique_DEGs_per_subgroup_cocktail-bile
Caption: 2B and Additional file 1: Fig. S6C. All genes with a corrected p-value below 0.0**5**  Additional file 5: Table S4. Unique DEGs per subgroup upon Cocktail
Genes (119): EFCAB5, ZNF711, SIM2, KRTAP4-4, WIPF1, C2CD4A, PKMYT1, GDNF, IFI16, CD300LB, PSG9, IGLL1, LBH, SV2B, MAFA, MT1B, THBD, DNAAF1, SSTR2, AOC3, HBEGF, GLIPR1, RUBCNL, SLC47A2, GZMM, IFI44L, COL7A1, NTF3, B3GNT4, ECM1, NDRG4, RNF122, AMZ1, F8A3, NOD2, ARL4C, PCDHGA5, SPRR3, NR4A1, ID4, ZIC2, ZIC5, ARC, SMAD6, NEFM, ATF3, SPDYE1, HDAC9, C4orf54, CCL5, FAM131C, FHDC1, KLF5, CCDC144A, GRIP2, NEURL3, BHLHE40, IRF4, ATP1B2, LRRC7, CX3CL1, TFCP2L1, RASL12, NR4A2, EYA2, VXN, ALOXE3, SEMA7A, GJB3, CMTM3, LPAR3, H4C2, ASIC3, ELF4, CCDC88C, RAB7B, DNAH17, SLIT2, HLA-DMA, RASGRP2, CHST10, DLX2, DYNLT4, DCDC2C, NPIPA5, CDR2L, DUSP4, EFNB2, LRRTM2, ANKRD1, TEKT4, BRINP2, ZNF703, GREM1, H2BC18, SIK1, SPANXN5, CRCT1, IGFBP3, MUC13, MT1HL1, DCAF4L1, SLCO5A1, LYZL2, MDFI, KCNJ15, FAM167A, CAVIN4, TNFSF9, DNMT3L, BLK, RASGRF2, FXYD2, TMEM163, SRD5A2, NFATC4, TRIM9, IL33R, ZNF519

Column: 13059_2023_3075_MOESM5_ESM.xlsx-Supp_Tab4_unique_DEGs_per_subgroup_cocktail-carbs
Caption: 2B and Additional file 1: Fig. S6C. All genes with a corrected p-value below 0.0**5**  Additional file 5: Table S4. Unique DEGs per subgroup upon Cocktail
Genes (95): CYP2U1, ZNF662, TBC1D10B, NPIPB2, XYLT2, WDR27, UQCRHL, RAD9A, ARMH4, TXNIP, DRC7, NKD2, FBXO46, ARID3B, METRNL, PLCD3, FST, AMPD3, EEF1A2, SSTR1, NPTX2, ADAT3, F8A1, PLEC, MANEAL, QSOX2, NUMBL, B4GALT6, LSP1, GRB7, NIPAL1, SLC26A1, SLC4A7, TNFRSF1B, FEM1A, CPT1B, P2RY11, APOBEC3B, GCNT4, LRRC37B, CLCN6, EPOR, SLC6A9, RTN4R, FLVCR1, DAGLB, ZNF865, NUP210, ZNF142, DNAJB5, ADM, RGMB, PLXNA2, PRMT2IP, SPRY4, TMEM217, MEF2D, DNLZ, DHX34, MAPK8IP3, ZNF30, ZNF697, DMPK, IFITM1, SLC7A1, EPHA2, HYPK, FAAP24, AGAP4, SLX1A, SLC19A1, MROH8, SNAI2, THTPA, CAPN12, IL6R, H2AC19, TLE6, POU2AF3, TVP23B, IFFO1, MRPL53, TAF1C, VLDLR, CTAG2, GAL, ZNF333, TMEM185B, RPS6KL1, IGFBP1, MARCHF3, CARD9, TMEM43, FAM222A, PMAIP1

Column: 13059_2023_3075_MOESM5_ESM.xlsx-Supp_Tab4_unique_DEGs_per_subgroup_cocktail-lipids
Caption: 2B and Additional file 1: Fig. S6C. All genes with a corrected p-value below 0.0**5**  Additional file 5: Table S4. Unique DEGs per subgroup upon Cocktail
Genes (125): TRIM68, MPV17, STK17A, HDAC3, MAP3K3, RAB3B, SERPINB9, VCPKMT, ZNF841, STRIP1, ZNF274, NPIPA1, TRMT61A, UBALD1, RASEF, GLS, IER5, RUSC1, CD44, AHDC1, RBM38, PRR14, TUBD1, MVD, MMS19, KCTD5, SLC7A11, ATOSB, TBC1D3L, CASP7, AGAP6, RHOF, AKR1C1, LONRF1, BBC3, ALPK3, HIVEP2, RICTOR, DUSP8, POLI, TTI2, CD58, RRAGC, SERTAD2, KEAP1, CRP, PLEKHM1, FOXK1, ZNF12, TANGO2, TNIP2, NRBP1, CC2D1B, OXSR1, PPP2R2D, C6orf141, TCP11L2, BCL2L11, TEP1, PDLIM3, RBMS1, JAK2, PLA2G2A, CDA, GAREM1, SCX, BCL6, CENPT, LPIN1, LMCD1, P2RX7, ARSG, PM20D2, PHETA1, KLF7, CCDC85B, PAFAH2, PLIN2, ZDHHC18, RAB18, EID3, MYOF, PDPR, PWWP2B, RDH13, PDE7B, REL, THOC1, LCP1, BMAL2, MAP2K3, TUFT1, MAFK, STK40, GTPBP1, NOL6, ZNF48, OSGIN1, EPN2, MCRIP1, SMURF2, TRIM55, HSD17B7, LPCAT1, PHRF1, CACTIN, BOD1, TPM4, RPAP1, FOSL2, HMGCS1, IRS2, H2BC21, INPP5E, RCL1, PIM1, PPP1R18, NEK4, PHLDA1, KLF4, FZR1, XPO7, BTG2, CNOT6, PNP

Column: 13059_2023_3075_MOESM5_ESM.xlsx-Supp_Tab4_unique_DEGs_per_subgroup_cocktail-losing_exp
Caption: 2B and Additional file 1: Fig. S6C. All genes with a corrected p-value below 0.0**5**  Additional file 5: Table S4. Unique DEGs per subgroup upon Cocktail
Genes (63): RHBDF2, CAMTA2, NPB, FNIP2, TMEM39A, CHRAC1, FADS2, SFT2D1, SLC30A6, PPM1L, PAM16, ING3, PTPRJ, BEST1, PRKCE, NSMAF, ASB1, SMIM29, CYP4F3, TOMM5, TMEM35B, MT1E, FAM53C, CD109, OAT, TTC33, GARRE1, PTPRG, CSKMT, E2F6, TMEM131, G2E3, P4HA1, KCNK1, BOLA2, INSR, LRRC75A, SQLE, CYP51A1, CLN3, ZNF717, SRXN1, ZNF419, VAMP4, THSD4, MT-CO2, GPAT3, FOS, C1orf50, ATXN7, TM9SF1, SSH2, PAXBP1, C15orf61, HEATR3, CMC4, RNASEK, SLC25A32, CYP2C8, MCRS1, BRD8, DPM3, C1orf56

Column: 13059_2023_3075_MOESM3_ESM.xlsx-Supp_Tab2_Marker_genes-ID_Human
Caption: the hepatocyte-specific genes ALB, SERPINA1, and TTR, among others (Fig. 1C, and Additional file **3**)  Additional file 3: Table S2. Marker genes
Genes (568): ACOX1, PGM3, SULT1B1, RXRG, ERN1, SUFU, HSD17B4, SCD, CYP2D6, ABCC4, MAP1LC3A, GCK, ANP32E, CYP2J2, NR1H4, NAT10, ELOVL2, HP, CDKN3, FASN, RDH16, SERPINE1, PDP2, BRIP1, HSD11B1, TPX2, NR1H3, PLIN2, SOX4, EHHADH, RRM2, LBR, RIPK3, GPBAR1, ACOX3, PPARA, MAP3K7, EDEM1, GDF15, MAP3K5, VIM, PHLDA3, HSPA6, UGT1A4, EIF2A, GTSE1, UGT1A6, ACSM2B, KDM6B, ANLN, FGFR4, LDHC, KIF11, CENPF, FABP4, AHR, EBP, GSTZ1, PLIN1, AKT1, CP, GSTA2, LDHA, HNF1B, DSCC1, GNAI3, UGP2, APOA4, BCL2L1, CCNB2, MAP2K4, CYP26B1, NFKBIA, BIRC5, LGR5, ACADSB, CYP3A4, NDST1, UNG, GMNN, CYP1A1, MT1M, RDH11, IGF1, PLIN4, ME1, AMACR, AURKB, GNPNAT1, GLI2, CYP2A13, SLC1A2, PPP1R15A, HAAO, BCAT1, CXCR4, CPS1, FADS2, FABP1, BAK1, CENPX, APOA2, MYL9, CD28, HMGCS1, BUB1, ELOVL7, GINS2, CERS2, GRPEL1, CYP4F3, PNP, CIDEA, TBXAS1, ATF6, CCL2, CERS5, IDH2, CASP7, NFE2L2, BHLHE41, TIMP3, ITGBL1, ACACB, GLI1, ALB, TNIP3, IVNS1ABP, LDLR, CYP27B1, CYP24A1, NANOG, CPT1A, GGT1, CENPE, CYP26A1, ABCC5, CHAF1B, GLI3, KIF23, MT1G, IDI1, CERS6, BHLHE40, CKS2, MT2A, BCL2L11, SREBF1, RXRA, AKR1D1, CDKN1A, PDK4, TNFRSF10B, GSTA5, PSMD9, NAT2, PLIN3, CYP11A1, CXCL10, KRT18, UGCG, CRP, ATAD2, MTTP, NR1D2, CYP2B6, TNF, G6PC1, UGT1A1, SARDH, ASGR1, CASP3, ACO2, STMN2, ZRANB2, CEBPB, HNF1A, AKR1B10, MAPK1, POLA1, ACLY, SRXN1, HAO2, CYP21A2, IRS1, ACACA, FOXA1, SULT1A4, CYP27A1, MSMO1, ASS1, CYP3A7, CIDEC, ALPL, TMBIM6, PC, CERS1, PNPLA3, PCK2, CIDEB, RAD51, VEGFA, IL1A, CENPU, CYP8B1, HMGB2, CERS4, CYP39A1, KIF2C, PDK1, CD3D, DECR2, ACOX2, PRIM1, ABCB11, ERO1A, CLOCK, SULT1E1, APOC4, IGFBP1, PCNA, CDK1, CDC45, RANGAP1, BCKDHA, CYP2C19, ABCG4, VLDLR, CDC25C, DYNLL1, EGR1, DUSP1, RPS19, CYP4F2, FDFT1, CYB5R3, DHCR7, LDHB, UGT2B7, NR0B2, RORC, IKBKB, EGF, CYP2C8, BBC3, APC, ATF4, SLCO2A1, ABCC2, TET1, CYP11B2, HSF2, HSPA8, CPEB4, AP1AR, MCM5, GAMT, CD36, RXRB, CRAT, FADS1, COL1A1, PER2, HMGCR, ALDH6A1, CYP2C9, KMO, TP53, MT1H, JPT1, CD3G, PGM2, PXMP2, PDHA1, MCM2, APOM, CASP8, DTL, CRY2, CYP2C18, HAGH, TRIB3, ACADL, FOXA2, TNFAIP3, IL1B, ACOT1, NEK2, CDCA8, SERPINA6, HSD17B2, UHRF1, FEN1, ACAD11, ORC1, EIF2AK3, CYP4F8, TGFB1, OPN3, CYP1A2, CROT, TRAF2, SNAI2, NDC80, CYP51A1, BAAT, SMC4, CES1, BHMT, DMGDH, EXO1, FABP5, SGMS1, CCNE2, SKP2, FZD8, IDH1, PTPRS, KIF20B, MCL1, ADAT1, AGXT, CSAD, ACO1, AOC2, F2, NR1I2, BCL2, GALT, CKAP2, RRM1, HMMR, CER1, CTCF, ACTA2, PDHB, GAS2L3, UBE2C, HERPUD1, CDC6, CRTC2, S1PR2, AURKA, BCKDHB, FDPS, FN1, FOXA3, GLUD1, ITGB3, ASAH1, ALDH1L1, PCK1, HSD3B7, PER1, ECT2, CDCA2, LGALS1, SERPINA7, GSTM3, HELLS, CYP17A1, GLS2, CYP4A11, TOP2A, SLC2A2, NQO2, MVD, ATG7, CYP46A1, ABCB4, MAPK8, HAMP, ZNF367, GSTA1, LGALS3, GCLM, ELOVL5, NFKB1, FGF21, MT1X, MCM6, POLD3, SRD5A1, COL1A2, DUSP8, CBX5, CASP2, UBR7, IVD, CYP26C1, ABCG1, NUF2, NUSAP1, CDCA3, MSH2, CES2, CRY1, UGT2A1, ACOT9, UAP1, NCAPD2, HPX, LIPC, HES6, UGT2B15, G2E3, ABCC3, SYVN1, PDK2, SGMS2, NAT1, DCD, TTR, SLCO1B1, CYP7A1, CYP3A5, ANTXR1, STAT3, MAT1A, RBP4, RAD51AP1, ABCG8, DLST, CKAP5, GC, CDCA7, CYP11B1, FABP7, PGM5, MTOR, CCNE1, CES3, TYMS, OTC, RPA2, DLD, SULT2A1, SOX2, G6PC3, CASP9, FBP2, TUBB4B, CYP4B1, IDH3A, CREB3L3, CDO1, TTK, TMPO, NQO1, OSM, MCM4, RGN, HNF4A, PIMREG, CKAP2L, APOB, BLM, ABCB1, CKS1B, DLAT, PPARG, SOX17, TM4SF4, NR1D1, PTCH1, FURIN, LRP1, VDR, ELOVL6, PKLR, CYP2E1, PSRC1, DLGAP5, CDC20, CYP2F1, AKT1S1, PCSK9, CYP7B1, GSTO1, YAP1, RFC2, CENPA, FOS, PLIN5, MDH1, TACC3, WDR76, AFP, POR, GADD45A, CLSPN, NAT9, USP1, ACSM2A, E2F8, BAX, UGT1A9, BMAL1, ABCC1, CYP2A6, HJURP, CASP6, NR1I3, TIPIN, GNMT, FAAH, SMPD1, SUOX, ACSL3, LPL, PRDX1, MLXIPL, ABCG2, THPO, KYNU, NASP, ACSL1, MYC, MSL1, PGM1, HAL, TRIM8, GOT1, JUN, SDS, GCLC, CYP4F12, ELOVL3, CDKN2A, GALE, HES1, ABCG5, PRODH2, PTTG1, GFPT1, SNAI1, CYP2R1, FBP1, PCBD1, CASP8AP2, RDH5, PDK3, IHH, PTGIS, GPT, SMO, ACADM, EGFR, GPI, THY1, TET2, FAS, SULT1A1, DDIT3, ASAH2, ULK1, NXF1, PER3, GOT2, MKI67, CYP19A1, ELOVL1, SHBG, CYP2A7, SLBP, IL6, HMGCS2, TF

Column: 13059_2023_3075_MOESM3_ESM.xlsx-Supp_Tab2_Marker_genes-Gene_symbol_Human
Caption: the hepatocyte-specific genes ALB, SERPINA1, and TTR, among others (Fig. 1C, and Additional file **3**)  Additional file 3: Table S2. Marker genes
Genes (569): TF, PLIN3, ATAD2, OSM, ABCB1, G2E3, DECR2, APC, E2F8, IHH, PLIN5, GLI3, ACOT9, FDFT1, ITGB3, SUFU, ABCC5, NAT1, NR1H3, TNF, FOXA2, SLC2A2, COL1A2, TOP2A, UGT1A4, JUN, GLI2, MAP1LC3A, ANP32E, TRIB3, ATF4, HNF1B, DLGAP5, ERO1A, RRM1, CERS5, FAAH, MKI67, UGT1A6, YAP1, RGN, HERPUD1, PTPRS, EXO1, ACACA, ASGR1, UGP2, CASP8, PCSK9, RPS19, JPT1, UGCG, BHLHE40, NXF1, CYP27B1, APOM, SERPINA7, GC, EDEM1, IDH2, NASP, CPEB4, FN1, BAAT, CYP8B1, GOT2, DTL, NAT2, CREB3L3, CYP3A5, ELOVL1, BCL2L11, PLIN1, FEN1, TYMS, PRODH2, GSTO1, PNPLA3, ITGBL1, CSAD, RFC2, ELOVL3, ANTXR1, NR1H4, PTCH1, KIF23, ANLN, ELOVL2, ATG7, SYVN1, HAL, HSD17B4, SGMS1, CDKN2A, SUOX, IVD, PGM3, ACADL, UGT2B7, CP, AURKB, MCM6, DMGDH, TET1, THY1, TUBB4B, PCK1, ELOVL6, AKR1D1, VLDLR, NCAPD2, PGM2, FZD8, CRY1, CXCR4, LGALS1, CYP2C8, SERPINA6, PDP2, CYP2A6, CDC25C, EIF2A, FADS2, ABCC1, GALT, VIM, IL6, GPBAR1, CYP4F8, CERS4, APOA2, HAMP, MSH2, MTTP, RDH5, PKLR, HP, ORC1, UGT2A1, IDH3A, PSRC1, NQO1, CES1, CYP11A1, CYP11B2, ACAA1, TNIP3, TP53, CYP2A13, CYP2F1, NFKBIA, FGFR4, AOC2, CYP2C18, ACOT1, MSMO1, TNFRSF10B, CLSPN, PLIN2, AKR1B10, HMGB2, TTK, COL1A1, SERPINE1, NUF2, LDHC, ACSL3, SOX2, STMN2, MAPK8, PHLDA3, ACSM2B, CYP4F2, BAK1, HNF1A, CYP7B1, AKT1S1, TNFAIP3, CDCA2, KYNU, TPX2, HJURP, NUSAP1, ZRANB2, KDM6B, POR, RXRA, DDIT3, PCNA, FASN, RAD51AP1, ASAH2, CYP2J2, IVNS1ABP, POLA1, CDK1, GGT1, MYC, PRDX1, GCK, WDR76, EBP, ABCC4, CKS1B, HSPA8, HNF4A, ULK1, GNMT, CENPE, CD3D, MDH1, SULT1A1, CYP46A1, SULT1A4, PPP1R15A, SDS, CTCF, PNP, DUSP8, SRXN1, ABCG8, KIF2C, FABP4, RRM2, APOA4, SMC4, SKP2, APOB, SLCO1B1, CENPX, CYP26A1, GLUL, GNPNAT1, SLBP, RANGAP1, UGT1A1, CD36, CDKN3, ACADM, IGFBP1, IDI1, NEK2, RORC, LIPC, FAS, GOT1, DUSP1, MT1H, CES3, NFE2L2, FBP2, PDK4, GAMT, CKAP5, NAT10, NQO2, MTX1, CER1, GNAI3, CYP11B1, ACSM2A, CDC6, CYP2B6, KIF11, CASP2, CYP19A1, GSTM3, PDHB, CYP39A1, CERS1, UGT1A3, KMO, PLIN4, ABCC3, DLD, CYP2E1, GAS2L3, CRY2, LDHB, CASP7, GTSE1, NANOG, CYP2R1, SNAI2, PIMREG, CENPA, CPS1, MCL1, DSCC1, RIPK3, DHCR7, BCAT1, G6PC3, RDH11, ADAT1, SULT2A1, CCNB2, CYP4F12, CYP26C1, MTOR, UAP1, MYL9, PER2, TGFB1, MT1M, CENPF, HMGCR, ELOVL5, GPT, SERPINA1, MAP3K5, ACOX2, TRAF2, CYP4B1, CKAP2L, TMPO, RXRG, GLUD1, GSTA2, ACOX3, FADS1, PCK2, BCL2, CKS2, CEBPB, AHR, CDCA3, PTGIS, AKT1, PTTG1, ACLY, RXRB, KIF20B, CES2, NDST1, SOX17, GLI1, EIF2AK3, VDR, USP1, ALDH1L1, FOXA1, GALE, BCKDHA, MCM4, CYP2C9, LRP1, ABCB11, LGR5, CDC45, ABCG4, NR1D2, UNG, ACO1, CHAF1B, CYP7A1, ALB, APOC4, CRP, CYP24A1, CIDEB, BAX, NR0B2, CYP2C19, CERS2, CASP8AP2, EGR1, NR1I2, CPT1A, PER1, GCLC, ECT2, CDC20, DLST, DLAT, OTC, HSD17B2, AMACR, FABP7, AFP, ABCG1, UBE2C, HAO2, HAGH, MAP3K7, UGT2B15, IL1B, TMBIM6, PRIM1, SULT1E1, BIRC5, MAT1A, HPX, CKAP2, RAD51, UBR7, THPO, MTG1, PC, LPL, FABP1, CRTC2, PPARG, CCNE1, MSL1, TIPIN, NDC80, F2, BRIP1, LGALS3, CYP27A1, NR1I3, RPA2, ASAH1, ZNF367, SOX4, CENPU, UGT1A9, CYP1A2, ATF6, FBP1, BCL2L1, SREBF1, PDK3, PGM1, RBP4, PER3, BHLHE41, CERS6, CYP4F3, PXMP2, SMPD1, AP1AR, G6PC1, FGF21, CD28, ELOVL7, CYP1B1, ACACB, CYP1A1, KRT18, SRD5A1, ACOX1, S1PR2, SMO, GFPT1, GSTA1, BUB1, TRIM8, AGXT, IGF1, CCNE2, BLM, HELLS, CYP3A4, ALPL, CD3G, NAT9, ME1, LOC102724197, ACTA2, ABCB4, CDCA7, EGFR, ACO2, GADD45A, DCD, HMMR, NFKB1, VEGFA, CDO1, CBX5, CASP3, HSD3B7, CIDEC, CYP51A1, BHMT, GINS2, LDLR, MCM2, CXCL10, GDF15, SULT1B1, STAT3, HSPA6, CIDEA, DYNLL1, TET2, MTA2, FURIN, PPARA, FDPS, HMGCS2, ABCG5, CYP2D6, TBXAS1, SLCO2A1, CASP9, ACAD11, GRPEL1, SNAI1, HACL2, MLXIPL, BMAL1, CASP6, OPN3, PDK1, HSF2, GLS2, ALDH6A1, CCL2, FABP5, EHHADH, LDHA, RDH16, ABCG2, IRS1, SHBG, CYP4A11, CYP17A1, CRAT, MCM5, AURKA, CROT, CDCA8, GMNN, TIMP3, PDK2, TM4SF4, SLC1A2, ACADSB, HES6, HSD11B1, HMGCS1, HES1, FOS, GCLM, CLOCK, CYP2A7, NR1D1, SGMS2, TTR, CYP26B1, GSTZ1, EGF, BBC3, CYP3A7, SARDH, ACSL1, UHRF1, TACC3, HAAO, IDH1, GSTA5, POLD3, GPI, LBR, CYP21A2, ASS1, GPT2, PCBD1, ERN1, ABCC2, PGM5, MAP2K4, FOXA3, BCKDHB, SCD, PSMD9
